Gene lists read by software from the paper's tables and supplementary files (Rummagene). Names were converted to human gene symbols, whatever the organism studied; row order is not kept.

Genes (6): COL1A1 GAPDH MMP1 PTGER1 PTGER3 PTGER4
Column: ijms-20-05555.nxml--Symbol
Caption: μL of 20X TaqMan Gene Expression assay® solution (Applied Biosystems, Foster City, CA, USA). **Table 1**  Gene Name and Assay ID Number in Real-time RT-PCR AnalysisCOL1A1MMP1EP1EP2EP3EP4GAPDH

Paper: PMC6887779
